Source: Rummagene, which extracts columns of genes from supplementary tables. Genes are given as human symbols even where the study used another organism, and not in the table's order.

Genes (6): CRISPLD1, ECM2, GPX3, OLFML1, PNMA8A, VSIR
Column: pone.0176953.s003.xlsx-Sheet1-Gene
Caption: Results from exact logistic regression analysis.Six genes predicted a significantly greater risk of neurocognitive impairment (LPA score = 3 or 4 versus LPA score = 1 or 2) in exact logistic regression models. Statistics for GPX3 and C10orf54 are presented for logistic regression models where increased levels of gene expression predicted more severe neurocognitive impairment at 10 years of age. Statistics for PNMAL1, CRISPLD1, OLFML1 and ECM2 are presented for logistic regression models where decreased levels of gene expression predicted more severe neurocognitive impairment at 10 years of age.(XLSX)  Click here for additional data file

Genes (439): ABCA1, ACKR1, ACSL1, ADAM8, ADAMTS9, ADGRG3, ADIRF, ADM, AFF3, AIF1L, AJUBA, ALDH6A1, ALOX5, ALOX5AP, ALPK2, AMPD3, ANGPT1, ANGPTL4, ANKRD6, ANLN, ANPEP, APBB1IP, AQP9, ARHGAP30, ARHGAP45, ARHGAP6, ARHGAP9, ARHGDIB, ARHGEF26, ARPC1B, ATG16L2, ATP1A2, ATRNL1, B3GNT5, B4GALT1, BCHE, BCL2A1, BCL3, BCL6, BDKRB2, BHLHE40, BIRC3, BNIP3, BOC, C1QTNF7, C1R, C1RL, C1S, C1orf162, C3, C5AR1, CAV1, CAVIN2, CCL2, CCL20, CCL5, CCR1, CCR2, CD14, CD163, CD177, CD1D, CD300LF, CD44, CD52, CD53, CD55, CD69, CDC42SE1, CDKN1C, CEBPB, CEBPD, CFB, CGNL1, CHI3L1, CHI3L2, CHRDL2, CLEC4A, CLEC5A, CLEC7A, CLIC6, CLMP, CNTN1, COL11A1, COL13A1, COL21A1, COL4A6, COMP, CORO1A, COXFA4L3, CPEB4, CRISPLD1, CSF2RB, CSF3, CSF3R, CSTA, CTSH, CTSS, CXCL1, CXCL14, CXCL2, CXCL3, CXCL5, CXCL6, CXCL8, CXCR4, CYP1B1, DDIT4, DEPP1, DKK2, DOCK8, DOK3, DPT, DPYD, DPYSL3, DRAM1, DUSP6, ECM2, ECRG4, EDN3, EFHD2, EGFL6, ELL2, ELOVL2, ENO1, EPDR1, EPSTI1, EVI2A, EVI2B, F3, FAM107B, FAM110C, FAM13C, FBLN1, FCER1G, FCGR2A, FCGR3B, FCN1, FERMT3, FGD4, FGF13, FGR, FIGN, FLT1, FPR1, FRAS1, FRZB, G0S2, GAB1, GAS1, GCA, GCH1, GFPT2, GLCCI1, GLT8D2, GLUL, GMFG, GNA15, GPD1L, GPX3, GUCY1A1, GUCY1A2, GXYLT2, HAS2, HCK, HCLS1, HEY2, HILPDA, HIVEP3, HK2, HK3, HSD11B1, HSPA6, ICAM1, ICAM3, IDH1, IER3, IFI44L, IFNGR1, IGFBP3, IGSF6, IL10RA, IL1B, IL1R1, IL1R2, IL1RN, IL32, IL33R, IL6, IL6ST, IRAK3, IRF1, ISLR, ITGAM, ITGB2, ITGB8, JAG1, JAK3, JAML, JUNB, KBTBD7, KCNE3, KCNJ15, KDM6B, KLHDC7B, KYNU, LAPTM5, LAT2, LCN2, LCP2, LDB3, LIF, LILRA2, LILRB2, LNX1, LRATD2, LRCH2, LSP1, LST1, LTF, LYN, LYZ, MACROD2, MAFF, MAMDC2, MAP3K8, MARCHF3, MBP, MCEMP1, MCTP2, MEDAG, METRNL, MGAM, MGST1, MICU3, MME, MMP10, MMP28, MMP9, MNDA, MPEG1, MPP7, MT1F, MT1G, MT1H, MT1HL1, MT1X, MT2A, MXD1, MYH3, MYO10, MYO1F, NABP1, NAMPT, NAP1L3, NAV1, NCF2, NCF4, NCOA7, NEGR1, NFE2, NFKB2, NFKBIA, NFKBIZ, NNMT, NR1D2, NR2F2, NTRK3, OGN, OLFM4, OLFML1, OLFML2A, OPCML, OSM, OSMR, P2RY13, PANX1, PAPPA, PBX1, PDGFRA, PDK4, PDPN, PDZRN4, PEG10, PEX14, PFKFB3, PHLDA1, PID1, PIK3AP1, PIK3CD, PIM3, PIP5K1B, PITX2, PLA2G2A, PLAC8, PLAUR, PLBD1, PLCE1, PLCL1, PLD1, PLEKHA5, PLIN2, PLOD2, PLP1, PLSCR1, PNMA8A, PPBP, PPM1L, PPP1R9A, PRAM1, PRKAG2, PROK2, PRSS12, PRTFDC1, PTGES, PTGS2, PTPN2, PTPRC, PTPRE, PTX3, PYCARD, RAC2, RARRES1, RASSF4, RASSF5, RCAN1, REEP1, RELB, RERG, RETN, RGS16, RGS5, RNF144B, RNF149, ROR1, RUBCNL, RUNX1T1, S100A12, S100A4, S100A8, S100A9, S100P, SAMHD1, SAMSN1, SAT1, SCAI, SCD5, SELE, SELL, SELPLG, SEMA4D, SERPINA1, SERPINA3, SERPINB1, SERPINB2, SERPINE1, SERPINE2, SGK1, SIRPA, SKAP2, SLA, SLC11A1, SLC11A2, SLC15A2, SLC16A10, SLC16A3, SLC19A2, SLC22A3, SLC25A37, SLC2A3, SLC2A6, SLC39A14, SLC43A3, SMAD9, SMIM3, SNX10, SOCS3, SOD2, SORL1, SPATA13, SPIDR, SPOCD1, SPP1, SRGN, SRPX2, SSPN, ST6GAL2, STC1, STEAP4, STOX2, STXBP2, SULF1, SUSD6, SYK, TCEAL7, TCF7L2, TCIRG1, TDO2, TFRC, THBS1, THEMIS2, TIFA, TIMP1, TIMP3, TLR8, TMEM35A, TMEM71, TNC, TNFAIP2, TNFAIP3, TNFAIP6, TNFRSF11B, TNFRSF19, TNFRSF1B, TNFRSF21, TNFSF13B, TNIP1, TOB1, TREM1, TRIB1, TSPAN12, TYMP, TYROBP, UCP2, UGCG, UPP1, USP25, VAMP8, VCAM1, VDR, VEGFA, VNN2, VSIR, VWA3B, WNT4, ZC3H12A, ZHX1, ZNF704, ZNF711
Column: pone.0176953.s002.xlsx-Supplementary_Table_1-Gene
Caption: marker of prenatal intrauterine inflammation also predicted neurocognitive impairment later in life (Fig 2, **S2 Table**)  Genes associated with markers of intrauterine inflammation.445 genes displayed altered expression levels in association with at least one of the following markers of intrauterine inflammation: inflammation of the chorionic plate, moderate or severe chorioamnionitis, neutrophilic infiltration of the fetal vessels in the chorionic plate, umbilical cord inflammation. Significance was defined as an ANCOVA FDR q-value < 0.05 and an absolute fold change ≥ |2.0|.(XLSX)  Click here for additional data file

Paper: PMC5426658
